Paper: PMC12325664
Gene lists read by software from the paper's tables and supplementary files (Rummagene). Names were converted to human gene symbols, whatever the organism studied; row order is not kept.

Column: 41598_2025_Article_13101.nxml-Table_4-Symbol
Genes (10): ACE, ACHE, BACE1, BCHE, BRAF, IL6, LRRK2, SNCA, TNF, TYR

Column: 41598_2025_Article_13101.nxml-Table_4-Symbol_1
Genes (10): APP, F2, GSK3B, KIT, MAOB, MMP9, PPARG, SHBG, SLC6A3, TERT
